Paper: PMC8456780 (part 8 of 10)
Gene lists read by software from the paper's tables and supplementary files (Rummagene). Names were converted to human gene symbols, whatever the organism studied; row order is not kept.

Column: mmc4.xlsx-Supplemental_Table3-Unnamed_58
Caption: 1B. The y axis represents a curated list of hematopoietic lineage-specific gene sets (see **Table S3**)  Table S3. Gene sets from previous studies relevant to hematopoiesis, related to Figure 1
Genes (29): ADSS2, BABAM2, BIRC3, CCND3, CD226, CENPE, CPVL, CRLF2, DNM3, FGD2, GABARAP, GPER1, HECA, HRH2, LILRB1, MATK, MBOAT2, MS4A3, PFKP, PNPO, RUNX1, SATB1, SH2D2A, SIGLEC15, SLITRK4, TCF4, TNFRSF25, UBXN10, ZNF695

Column: mmc4.xlsx-Supplemental_Table3-Unnamed_59
Caption: 1B. The y axis represents a curated list of hematopoietic lineage-specific gene sets (see **Table S3**)  Table S3. Gene sets from previous studies relevant to hematopoiesis, related to Figure 1
Genes (31): ANK1, APOBEC3B, ASRGL1, BRI3BP, CCDC112, CCDC50, CD160, COL2A1, DAG1, DPEP3, FEM1B, GLRX, HLA-DRA, IL2RG, JUN, MECOM, NCAPH, P2RY10, PANX1, PMEPA1, PTAFR, RAP1GAP2, SLC2A5, SLC38A1, STX3, TFPI, THSD7A, TPSD1, UBAC1, WASHC4, XYLT2

Column: mmc4.xlsx-Supplemental_Table3-Unnamed_60
Caption: 1B. The y axis represents a curated list of hematopoietic lineage-specific gene sets (see **Table S3**)  Table S3. Gene sets from previous studies relevant to hematopoiesis, related to Figure 1
Genes (29): ACOX2, ANGPT1, BST1, CD84, CDKN2C, CERS4, CMTM7, CYBB, H2BC21, HIPK2, HOOK1, KCNJ12, MPC2, MYO9B, NR3C1, RPS4X, SLC16A2, SLC40A1, SLC43A3, SMC2, STAP1, STX5, SUN2, TM6SF1, TNFAIP2, TNFRSF21, TP53INP1, TPSD1, VEGFB

Column: mmc4.xlsx-Supplemental_Table3-Unnamed_61
Caption: 1B. The y axis represents a curated list of hematopoietic lineage-specific gene sets (see **Table S3**)  Table S3. Gene sets from previous studies relevant to hematopoiesis, related to Figure 1
Genes (30): ARHGEF39, BLVRB, BTBD2, CAPZA1, CASP3, CCL11, CLEC11A, CLEC2D, CYBA, CYBRD1, CYTL1, FREM1, GK, GRTP1, HIGD1A, IGF2R, IRF7, KDM6B, MT-CO1, NCKAP1, PPP1R27, PTGFR, RALGPS1, SLC27A1, SLC43A2, SNX33, STX6, THEMIS2, TIA1, TMSB10

Column: mmc4.xlsx-Supplemental_Table3-Unnamed_62
Caption: 1B. The y axis represents a curated list of hematopoietic lineage-specific gene sets (see **Table S3**)  Table S3. Gene sets from previous studies relevant to hematopoiesis, related to Figure 1
Genes (31): ADGRG5, ALS2CL, ARL4C, BCL2, CD52, CSF2RB, CTTN, CTU2, DMTF1, DNTT, EPHX1, EPOR, GBP4, ITM2C, KCTD1, KITLG, MAPKAPK2, MTSS1, NET1, PDGFB, PGAP4, PITPNA, PIWIL4, SERPINA1, SMIM1, SOCS2, SYCE1, TLR4, TMSB4X, UGT8, VSIR

Column: mmc4.xlsx-Supplemental_Table3-Unnamed_63
Caption: 1B. The y axis represents a curated list of hematopoietic lineage-specific gene sets (see **Table S3**)  Table S3. Gene sets from previous studies relevant to hematopoiesis, related to Figure 1
Genes (30): ALDH2, BUB1B, CASP10, CATSPERD, CCR1, CKAP4, CLEC11A, CMTM8, COL8A2, CSF2RA, CSGALNACT1, DHRS3, GALNT10, GUSB, HLF, HSD3B7, ID3, IFITM1, MCEMP1, NAMPT, NME8, PRG3, RCSD1, SLC35D3, SYTL1, TAL1, TP53I11, TPGS2, TPSAB1, ZFAT

Column: mmc4.xlsx-Supplemental_Table3-Unnamed_64
Caption: 1B. The y axis represents a curated list of hematopoietic lineage-specific gene sets (see **Table S3**)  Table S3. Gene sets from previous studies relevant to hematopoiesis, related to Figure 1
Genes (31): ABCA2, ARHGEF7, CD53, COL8A1, CYBA, DCUN1D4, GAS2L3, GYS2, HAGH, HLA-DMB, HS3ST3B1, ISCU, LIMS1, MID2, PLEKHG4, PRG2, RNASE6, SELENOP, SLC27A2, THEMIS2, TIMP3, TMEM170B, TMTC2, TNFRSF12A, TNFRSF14, TUBB2A, UBR5, UBXN10, VAT1, ZCCHC24, ZNF684

Column: mmc4.xlsx-Supplemental_Table3-Unnamed_65
Caption: 1B. The y axis represents a curated list of hematopoietic lineage-specific gene sets (see **Table S3**)  Table S3. Gene sets from previous studies relevant to hematopoiesis, related to Figure 1
Genes (30): BIN2, C1QA, CDA, CDC25C, CLIC2, DGKD, FAM171A1, FCN1, IL5RA, KIF18A, MPRIP, NDUFS6, NOS1, OASL, OXT, PCTP, PDZK1IP1, PTPRE, RAB44, RASD1, RASSF3, RIPOR3, RNASE6, SERPINB1, SIRAL2, SKAP2, ST6GALNAC1, STRADB, TLE1, TP53I11

Column: mmc4.xlsx-Supplemental_Table3-Unnamed_66
Caption: 1B. The y axis represents a curated list of hematopoietic lineage-specific gene sets (see **Table S3**)  Table S3. Gene sets from previous studies relevant to hematopoiesis, related to Figure 1
Genes (27): BBS5, C2, CAMSAP1, CCDC69, CDK2AP2, CEBPE, CR1, CRISP3, EFHC1, F2RL3, FXYD3, GPR176, HOMER3, HYLS1, MEIS1, NLRP12, NT5DC2, PAN3, PDLIM2, PRTN3, SERPINB3, SOCS1, TAFA2, TMEM14C, TOP1MT, TPCN1, TSPAN9

Column: mmc4.xlsx-Supplemental_Table3-Unnamed_67
Caption: 1B. The y axis represents a curated list of hematopoietic lineage-specific gene sets (see **Table S3**)  Table S3. Gene sets from previous studies relevant to hematopoiesis, related to Figure 1
Genes (25): BST2, C2CD4A, CCDC69, CD40, CD63, CDC25B, CSF2, CX3CR1, ERO1A, FAM180B, FAM43A, GJB5, HES6, IL10RA, LTBP2, MAP2K7, MS4A4A, NHERF1, PCYT2, RUFY3, SLC4A8, SNX32, TESPA1, TSPOAP1, UGCG

Column: mmc4.xlsx-Supplemental_Table3-Unnamed_68
Caption: 1B. The y axis represents a curated list of hematopoietic lineage-specific gene sets (see **Table S3**)  Table S3. Gene sets from previous studies relevant to hematopoiesis, related to Figure 1
Genes (26): ADRA2A, ARL5C, ARL6IP5, ASAP1, ATP5F1B, C2CD4B, C9orf152, CD2, CD68, DHRS9, ELOVL6, GALNT10, GPM6A, GSAP, HIPK1, ITM2C, KIF15, RNF7, SERPINE2, SLC2A5, SLC38A1, SPTA1, TENT5A, TIMP2, TNFRSF10D, VANGL1

Column: mmc4.xlsx-Supplemental_Table3-Unnamed_69
Caption: 1B. The y axis represents a curated list of hematopoietic lineage-specific gene sets (see **Table S3**)  Table S3. Gene sets from previous studies relevant to hematopoiesis, related to Figure 1
Genes (29): BTBD6, CAMSAP2, CAVIN1, CERS6, CLCN5, CLEC3B, DLG4, FAM124B, GAD1, GUCY1A1, INTS1, IRF8, JPT1, KIF17, LY9, MATN2, MPIG6B, NCF4, NFKBIA, NPY, OGN, PRKAR1B, PTGS2, REXO2, RIPOR3, SCAMP5, SLC35F6, SLC39A9, ZDHHC2

Column: mmc4.xlsx-Supplemental_Table3-Unnamed_70
Caption: 1B. The y axis represents a curated list of hematopoietic lineage-specific gene sets (see **Table S3**)  Table S3. Gene sets from previous studies relevant to hematopoiesis, related to Figure 1
Genes (28): C3, CBX7, CD164, CLEC12A, CTNNBL1, CYBA, DIPK2A, DST, DTNA, GATA1, GINS3, HMBS, HMOX1, IDS, IL21R, JPH4, LILRB2, MYO1E, MZB1, NEDD4L, PAIP2, PLEKHM3, RBM47, RGS18, RUMY4, SLC15A2, TP53INP1, TPGS2

Column: mmc4.xlsx-Supplemental_Table3-Unnamed_71
Caption: 1B. The y axis represents a curated list of hematopoietic lineage-specific gene sets (see **Table S3**)  Table S3. Gene sets from previous studies relevant to hematopoiesis, related to Figure 1
Genes (26): ACTN1, ARHGAP27, ARHGAP6, AZU1, C1orf198, COLGALT2, DENND4A, DLG5, DYNLT3, EPB41L1, FKBP14, GFI1B, GSDME, IL12B, MPC1, MYO18B, NCF1, OIP5, PIM1, PLA2G6, RAB3IL1, RDH11, SHCBP1, SLC10A3, TOR4A, UNC119

Column: mmc4.xlsx-Supplemental_Table3-Unnamed_72
Caption: 1B. The y axis represents a curated list of hematopoietic lineage-specific gene sets (see **Table S3**)  Table S3. Gene sets from previous studies relevant to hematopoiesis, related to Figure 1
Genes (27): ACTN4, ADA, BRI3BP, CA2, CDC42EP4, CFAP69, DACT1, ICAM1, JCHAIN, MROH6, NRIP1, PIK3CD, RPLP2, S100A4, SH3BP5, SLC2A6, SPTB, SSR1, STXBP5, TIMP1, TNFRSF1A, TOP2B, TTK, TYMS, UTP6, ZC3H11D, ZNF677

Column: mmc4.xlsx-Supplemental_Table3-Unnamed_73
Caption: 1B. The y axis represents a curated list of hematopoietic lineage-specific gene sets (see **Table S3**)  Table S3. Gene sets from previous studies relevant to hematopoiesis, related to Figure 1
Genes (27): ACY3, AGFG2, CAMP, CD40, CD52, CDC42BPA, CLEC5A, EZR, FKBP10, GDPD1, GRN, HDHD3, KIAA1671, KLHL3, MATN2, MT-ND3, NEGR1, NFE2, PSMA6, RSU1, RUMY1, SCN9A, TNFRSF6B, TRABD, TRMT61B, TXNL1, ZNF223

Column: mmc4.xlsx-Supplemental_Table3-Unnamed_74
Caption: 1B. The y axis represents a curated list of hematopoietic lineage-specific gene sets (see **Table S3**)  Table S3. Gene sets from previous studies relevant to hematopoiesis, related to Figure 1
Genes (26): CANX, CAPN3, CD320, CD53, CEBPE, CSF1R, DNAJA4, EPS15L1, GPSM2, IL1B, IL2RG, ITGB4, JCHAIN, LACC1, LYN, MYL12A, OSBPL6, PCNX1, PLP2, PTPRC, RGS10, SLC16A13, STEAP3, THAP2, TNF, USF2

Column: mmc4.xlsx-Supplemental_Table3-Unnamed_75
Caption: 1B. The y axis represents a curated list of hematopoietic lineage-specific gene sets (see **Table S3**)  Table S3. Gene sets from previous studies relevant to hematopoiesis, related to Figure 1
Genes (26): ABLIM3, BCL11A, CAP1, CDCA5, CSF1, CYP4F3, DAD1, EPCAM, GBGT1, MYL5, NDRG1, NEGR1, PRSS33, PTPRJ, RACGAP1, RNF123, S100A8, SERPINE2, SIT1, SLC8B1, SMTN, SPEF2, TBC1D12, TNFAIP3, TSPAN14, TST

Column: mmc4.xlsx-Supplemental_Table3-Unnamed_76
Caption: 1B. The y axis represents a curated list of hematopoietic lineage-specific gene sets (see **Table S3**)  Table S3. Gene sets from previous studies relevant to hematopoiesis, related to Figure 1
Genes (22): AFF1, APOBEC3B, ATXN7L1, CASP1, CCNF, DPEP3, F2RL2, FYB1, GRK2, ICMT, MX1, PBX1, PNMT, PNPO, RCSD1, SMIM10, SMIM14, SPINK2, TPST1, TYMP, ZNF165, ZNF277

Column: mmc4.xlsx-Supplemental_Table3-Unnamed_77
Caption: 1B. The y axis represents a curated list of hematopoietic lineage-specific gene sets (see **Table S3**)  Table S3. Gene sets from previous studies relevant to hematopoiesis, related to Figure 1
Genes (26): ALDH1A1, CAMK2D, CCL1, CHIC1, E2F4, F2RL1, FCGR2C, GLG1, H4C3, KCNAB2, KIF23, KLF6, LDB2, PABPC3, PHF6, PLIN2, POU2F3, PRKCQ, RDH11, SERTAD2, SIGLEC9, SLC39A3, SMPD3, TRIM22, UMODL1, VPS50

Column: mmc4.xlsx-Supplemental_Table3-Unnamed_78
Caption: 1B. The y axis represents a curated list of hematopoietic lineage-specific gene sets (see **Table S3**)  Table S3. Gene sets from previous studies relevant to hematopoiesis, related to Figure 1
Genes (23): ADD2, ATP8B4, CCL13, CD37, CRIP1, EIF5A2, FCGR2A, FHL2, FTH1, GDI2, GLRX, IFT20, KCNJ9, MELK, PABPC1L, QRSL1, RCL1, RCSD1, SGO1, SH3BP5, TMEM242, TSPAN15, ZNF267

Column: mmc4.xlsx-Supplemental_Table3-Unnamed_79
Caption: 1B. The y axis represents a curated list of hematopoietic lineage-specific gene sets (see **Table S3**)  Table S3. Gene sets from previous studies relevant to hematopoiesis, related to Figure 1
Genes (25): AKR1C1, ANKRD11, ARV1, CCDC42, CCL15, CCNE2, CCR2, CD9, CDKN2D, CEP95, CFL2, CMBL, DNAJC6, FCGR3A, PAM, PTPRCAP, PTPRE, RAB11B, RASGRP2, RFX8, SLC25A15, ST6GALNAC1, TPM1, UBE2J1, ZMYND19

Column: mmc4.xlsx-Supplemental_Table3-Unnamed_80
Caption: 1B. The y axis represents a curated list of hematopoietic lineage-specific gene sets (see **Table S3**)  Table S3. Gene sets from previous studies relevant to hematopoiesis, related to Figure 1
Genes (22): ABCC5, ATP6V0A2, B3GALNT2, BID, CA8, CCL16, CCR2, CKS1B, CLP1, CMTM7, GPI, ICOSLG, LYPLA2, PROS1, RAB11FIP1, SDK2, SLC25A21, ST14, TTLL12, TUBA4A, VAMP5, ZNF614

Column: mmc4.xlsx-Supplemental_Table3-Unnamed_81
Caption: 1B. The y axis represents a curated list of hematopoietic lineage-specific gene sets (see **Table S3**)  Table S3. Gene sets from previous studies relevant to hematopoiesis, related to Figure 1
Genes (25): ALCAM, ARL4C, BTG1, CCL17, G0S2, GJA4, GJA9, GNAS, GSAP, IDO1, IL24, KCTD5, KLKB1, NLRP3, P2RY13, POU2F2, PPP3R1, RHOA, RPH3AL, RTKN2, SACK1D, SLC10A5, TASP1, THBS1, WEE1

Column: mmc4.xlsx-Supplemental_Table3-Unnamed_82
Caption: 1B. The y axis represents a curated list of hematopoietic lineage-specific gene sets (see **Table S3**)  Table S3. Gene sets from previous studies relevant to hematopoiesis, related to Figure 1
Genes (22): ARL4C, CCL18, CEACAM8, CYBB, EHD3, EIF2AK4, FLOT1, GALNT14, H2AX, HNRNPAB, HYOU1, KIAA0930, LYSET, MN1, MT-ND6, NEDD4, RUMY2, SMIM1, TMEM164, TRPC6, VIPR2, ZNF765

Column: mmc4.xlsx-Supplemental_Table3-Unnamed_83
Caption: 1B. The y axis represents a curated list of hematopoietic lineage-specific gene sets (see **Table S3**)  Table S3. Gene sets from previous studies relevant to hematopoiesis, related to Figure 1
Genes (22): CCL20, CD74, CENPB, CLC, CSF2RA, CYBA, DHRS9, FCER1G, HBS1L, IFI35, LLPH, LRRC26, LYST, MAST3, MIMS2, MYCBP2, PCSK6, PDLIM1, RAPGEF2, RRS1, SH2D3C, SLC22A15

Column: mmc4.xlsx-Supplemental_Table3-Unnamed_84
Caption: 1B. The y axis represents a curated list of hematopoietic lineage-specific gene sets (see **Table S3**)  Table S3. Gene sets from previous studies relevant to hematopoiesis, related to Figure 1
Genes (22): ARHGAP44, ATP7B, BPI, BTBD6, CARD11, CASP8, CAVIN2, CCL22, CLIP2, DENND3, DMTF1, FAM107B, GRIP1, GRTP1, LPXN, MAD2L1, MGLL, MYO1B, NAV1, NEDD4L, NRIP1, PPOX

Column: mmc4.xlsx-Supplemental_Table3-Unnamed_85
Caption: 1B. The y axis represents a curated list of hematopoietic lineage-specific gene sets (see **Table S3**)  Table S3. Gene sets from previous studies relevant to hematopoiesis, related to Figure 1
Genes (22): ALOX15, CCL23, CD84, CLEC9A, COBLL1, CXCL16, FECH, GUSB, ID2, LOX, MEF2C, MT-ND6, PABPC1, PKM, PRICKLE3, SLC38A5, SMPD3, SPI1, SYVN1, TWSG1, USP6, ZFAND2A

Column: mmc4.xlsx-Supplemental_Table3-Unnamed_86
Caption: 1B. The y axis represents a curated list of hematopoietic lineage-specific gene sets (see **Table S3**)  Table S3. Gene sets from previous studies relevant to hematopoiesis, related to Figure 1
Genes (21): ACHE, ALOX12, CCL24, CDYL, CLU, DMTN, EMP3, GPR150, HHIP, IRAK3, ITGB2, KIFC1, LRRC49, NUSAP1, PRAM1, QPCT, S100PBP, SNTB1, SNX24, STMN1, TNFRSF9

Column: mmc4.xlsx-Supplemental_Table3-Unnamed_87
Caption: 1B. The y axis represents a curated list of hematopoietic lineage-specific gene sets (see **Table S3**)  Table S3. Gene sets from previous studies relevant to hematopoiesis, related to Figure 1
Genes (22): ACP5, AMHR2, CASP3, CCL3, CD81, DEPDC1, FCER1A, FCN1, FOXO1, FUT7, MBOAT2, NOTCH1, PPP1R18, PRSS21, PTPRJ, RBM34, RUNX2, TICRR, TNFSF10, TNFSF13B, UGGT1, UROD

Column: mmc4.xlsx-Supplemental_Table3-Unnamed_88
Caption: 1B. The y axis represents a curated list of hematopoietic lineage-specific gene sets (see **Table S3**)  Table S3. Gene sets from previous studies relevant to hematopoiesis, related to Figure 1
Genes (22): ABCG1, AFF2, ANKRD40, ANXA3, BABAM2, CCL4, CHSY1, CIB2, CR1, EIF4G3, FAM53A, HMGB3, ITGB1, LOC105379561, NR4A2, PCBP3, PRF1, SASH3, SLC26A2, UBAC1, UBR3, YBX3

Column: mmc4.xlsx-Supplemental_Table3-Unnamed_89
Caption: 1B. The y axis represents a curated list of hematopoietic lineage-specific gene sets (see **Table S3**)  Table S3. Gene sets from previous studies relevant to hematopoiesis, related to Figure 1
Genes (20): ARHGEF40, BNIP3L, CCL4L1, CHSY1, FCGRT, FOXM1, GCAT, HMHB1, KIF13A, LDLRAD3, MKI67, MZT2B, PLA2G1B, PTPN9, RNASE3, SATB2, SLC30A4, ST8SIA6, TLR2, ZFP36L1

Column: mmc4.xlsx-Supplemental_Table3-Unnamed_90
Caption: 1B. The y axis represents a curated list of hematopoietic lineage-specific gene sets (see **Table S3**)  Table S3. Gene sets from previous studies relevant to hematopoiesis, related to Figure 1
Genes (22): ADGRG5, C3AR1, CCL7, CORO1C, EPOR, FLI1, GLYATL2, GRK2, HPRT1, ITGA4, ITPR2, KIF18A, LRP6, NUCB2, P2RY13, PLK4, RBFOX2, RNASE2, SIAH2, SIRPA, STK25, TWF2

Column: mmc4.xlsx-Supplemental_Table3-Unnamed_91
Caption: 1B. The y axis represents a curated list of hematopoietic lineage-specific gene sets (see **Table S3**)  Table S3. Gene sets from previous studies relevant to hematopoiesis, related to Figure 1
Genes (21): ADRA2A, ALAD, ARRDC3, CCL8, CD63, CD86, IDI1, KCNH2, KCNJ8, LAIR1, MIMS2, MYCBP2, PDP2, PLP2, PNPLA7, PROS1, SC5D, SFMBT2, TNFRSF25, USP2, ZYX

Column: mmc4.xlsx-Supplemental_Table3-Unnamed_92
Caption: 1B. The y axis represents a curated list of hematopoietic lineage-specific gene sets (see **Table S3**)  Table S3. Gene sets from previous studies relevant to hematopoiesis, related to Figure 1
Genes (20): ANKRD27, CCR1, CD180, CD69, CYSLTR2, DKK1, DTYMK, FAM209B, GPR141, IER2, IL6ST, ITGB2, OAT, POLR3B, SNX5, SPAG5, SYPL1, TSC22D3, ZFP36L1, ZNF263

Column: mmc4.xlsx-Supplemental_Table3-Unnamed_93
Caption: 1B. The y axis represents a curated list of hematopoietic lineage-specific gene sets (see **Table S3**)  Table S3. Gene sets from previous studies relevant to hematopoiesis, related to Figure 1
Genes (21): ABCB1, APLP2, BCAR3, CCR10, CD68, CHD3, EID3, GGACT, GRPEL1, M6PR, NNAT, PAG1, PDE4C, PSIP1, S1PR1, SELENON, SERPINB1, STON2, TMEM14C, TNFAIP6, WAS

Column: mmc4.xlsx-Supplemental_Table3-Unnamed_94
Caption: 1B. The y axis represents a curated list of hematopoietic lineage-specific gene sets (see **Table S3**)  Table S3. Gene sets from previous studies relevant to hematopoiesis, related to Figure 1
Genes (21): ALOX5AP, ANXA5, ARSB, BORA, CCR2, CCT6A, CEP55, CFAP251, CLDN16, CLEC3B, DDX17, DNASE1, E2F2, HSPD1, NETO2, PIM1, RAP2B, SCML4, SIPA1, SLC12A2, VCL

Column: mmc4.xlsx-Supplemental_Table3-Unnamed_95
Caption: 1B. The y axis represents a curated list of hematopoietic lineage-specific gene sets (see **Table S3**)  Table S3. Gene sets from previous studies relevant to hematopoiesis, related to Figure 1
Genes (21): AFDN, AFF3, CAPRIN2, CCR3, CTSC, CTSD, CXCR3, DENND3, EFNB2, KEL, KIF11, LYAR, MEF2A, NAP1L3, P2RY2, SH3PXD2A, SULT1A1, TASP1, TLE1, VIP, ZCCHC14

Column: mmc4.xlsx-Supplemental_Table3-Unnamed_96
Caption: 1B. The y axis represents a curated list of hematopoietic lineage-specific gene sets (see **Table S3**)  Table S3. Gene sets from previous studies relevant to hematopoiesis, related to Figure 1
Genes (21): AKNA, B3GALT4, CCR7, CIMAP1B, CTSE, CUEDC1, FAM20B, G6PD, HMBS, ITGAL, PMM1, PRICKLE1, PTPRC, RPL28, SELPLG, SPC25, SPX, THBS3, UGGT1, ZFAND6, ZNF709

Column: mmc4.xlsx-Supplemental_Table3-Unnamed_97
Caption: 1B. The y axis represents a curated list of hematopoietic lineage-specific gene sets (see **Table S3**)  Table S3. Gene sets from previous studies relevant to hematopoiesis, related to Figure 1
Genes (20): ACTN1, AK6, ATG16L2, CCR8, CEACAM21, CORO1C, CTSG, CYP2C8, IGFBP2, KANK1, KIFC3, PDE4B, SERPINB2, SLC39A8, SNX29, SPC24, STOM, TBC1D8, TNF, VAT1

Column: mmc4.xlsx-Supplemental_Table3-Unnamed_98
Caption: 1B. The y axis represents a curated list of hematopoietic lineage-specific gene sets (see **Table S3**)  Table S3. Gene sets from previous studies relevant to hematopoiesis, related to Figure 1
Genes (20): CCNI, CCRL2, CDC42BPA, CENPV, CEP44, CXCL3, DHRS3, ELANE, EREG, ESPL1, IRF4, KITLG, MED13L, NAIP, PCBD1, PFKFB2, RGS19, SLC25A15, TMEM141, TREML1

Column: mmc4.xlsx-Supplemental_Table3-Unnamed_99
Caption: 1B. The y axis represents a curated list of hematopoietic lineage-specific gene sets (see **Table S3**)  Table S3. Gene sets from previous studies relevant to hematopoiesis, related to Figure 1
Genes (18): ACSS1, ARL5C, CCT3, CDC14B, CTSB, CXCL6, DUSP26, GRN, IQGAP3, PIK3CG, PRAM1, RAB27B, SLC12A6, TGFA, USP25, ZBED6, ZC2HC1A, ZYX

Column: mmc4.xlsx-Supplemental_Table3-Unnamed_100
Caption: 1B. The y axis represents a curated list of hematopoietic lineage-specific gene sets (see **Table S3**)  Table S3. Gene sets from previous studies relevant to hematopoiesis, related to Figure 1
Genes (18): ACLY, ACOT2, ALAS2, AXL, BLVRB, CAST, CCT4, CXCL9, ELOVL6, FCGR1A, GARNL3, LIN9, MAP4K1, PLB1, PPP1R18, SCT, SLA2, SMTN

Column: mmc4.xlsx-Supplemental_Table3-Unnamed_101
Caption: 1B. The y axis represents a curated list of hematopoietic lineage-specific gene sets (see **Table S3**)  Table S3. Gene sets from previous studies relevant to hematopoiesis, related to Figure 1
Genes (17): ANAPC15, ARF1, CARD11, CCT7, CIMAP1B, ESRP2, GAPT, GRK2, MACROD2, MKI67, P2RX1, PENK, PTEN, SEC14L2, TBC1D2B, THAP4, ZBTB16

Column: mmc4.xlsx-Supplemental_Table3-Unnamed_102
Caption: 1B. The y axis represents a curated list of hematopoietic lineage-specific gene sets (see **Table S3**)  Table S3. Gene sets from previous studies relevant to hematopoiesis, related to Figure 1
Genes (15): ARRDC3, CAPN2, CAPRIN2, CD101, CRYM, CXCR4, EEF1A1, ENG, FOXJ3, GSDMD, HS3ST1, MAEA, PCLO, RPL39, WFDC1

Column: mmc4.xlsx-Supplemental_Table3-Unnamed_103
Caption: 1B. The y axis represents a curated list of hematopoietic lineage-specific gene sets (see **Table S3**)  Table S3. Gene sets from previous studies relevant to hematopoiesis, related to Figure 1
Genes (17): AIFM2, AMMECR1, ANGPT1, CD109, CXCL8, CYFIP2, DKK1, EHD4, ERP29, GNAQ, HLA-DPA1, HSP90B1, MINPP1, RAB2A, RREB1, SEMA4A, ZAP70

Column: mmc4.xlsx-Supplemental_Table3-Unnamed_104
Caption: 1B. The y axis represents a curated list of hematopoietic lineage-specific gene sets (see **Table S3**)  Table S3. Gene sets from previous studies relevant to hematopoiesis, related to Figure 1
Genes (17): CALR, CAPG, CD14, CDKN2C, CWC15, EPOR, FAM120A, GOLIM4, HPGDS, IL6ST, IRF3, LST1, NID2, PCCB, RFX7, SCN3A, TMBIM1

Column: mmc4.xlsx-Supplemental_Table3-Unnamed_105
Caption: 1B. The y axis represents a curated list of hematopoietic lineage-specific gene sets (see **Table S3**)  Table S3. Gene sets from previous studies relevant to hematopoiesis, related to Figure 1
Genes (16): ABCB10, ACY3, ATP1B1, CD163, CD177, CDC37, CHST7, CORO2B, FHL2, ID2, IGLL1, LDB1, LYN, RPL28, RYK, SSX2IP

Column: mmc4.xlsx-Supplemental_Table3-Unnamed_106
Caption: 1B. The y axis represents a curated list of hematopoietic lineage-specific gene sets (see **Table S3**)  Table S3. Gene sets from previous studies relevant to hematopoiesis, related to Figure 1
Genes (17): ARHGAP45, CD1A, CD48, DFFB, HLA-A, NR2C1, NUP98, PLXNC1, PPA2, PSMA8, RAB27A, RIF1, SASH3, TLR4, TRIM3, TSPAN16, ZXDB

Column: mmc4.xlsx-Supplemental_Table3-Unnamed_107
Caption: 1B. The y axis represents a curated list of hematopoietic lineage-specific gene sets (see **Table S3**)  Table S3. Gene sets from previous studies relevant to hematopoiesis, related to Figure 1
Genes (17): BUB1, CCDC112, CD1B, CD200, DPH6, DTD1, EPHX2, GPR18, HEXA, LRRC28, MRTFA, PNMT, PREX1, RPS8, TLR9, TNFRSF21, TRIM58

Column: mmc4.xlsx-Supplemental_Table3-Unnamed_108
Caption: 1B. The y axis represents a curated list of hematopoietic lineage-specific gene sets (see **Table S3**)  Table S3. Gene sets from previous studies relevant to hematopoiesis, related to Figure 1
Genes (17): CD244, CEP290, CUEDC1, EMP3, FGD2, FRMD4A, GP1BB, H2BC5, HLA-G, HYOU1, MPP1, NADK2, NET1, PDIK1L, PFN1, TOP1MT, ZNF503

Column: mmc4.xlsx-Supplemental_Table3-Unnamed_109
Caption: 1B. The y axis represents a curated list of hematopoietic lineage-specific gene sets (see **Table S3**)  Table S3. Gene sets from previous studies relevant to hematopoiesis, related to Figure 1
Genes (16): ARHGAP22, ATP13A3, CALR, CD300A, CLTCL1, GNPDA2, ITPKA, KIF15, MAP1A, NT5DC2, PPP1R2, PRSS57, RGS1, SLC10A4, TNFAIP3, TPM1

Column: mmc4.xlsx-Supplemental_Table3-Unnamed_110
Caption: 1B. The y axis represents a curated list of hematopoietic lineage-specific gene sets (see **Table S3**)  Table S3. Gene sets from previous studies relevant to hematopoiesis, related to Figure 1
Genes (14): ANKRD27, BBS2, CD300C, CXADR, E2F7, GIMAP8, KIF17, MAP2K1, PRKACB, RAB10, SESN1, SLC8A1, TYK2, ZMIZ1

Column: mmc4.xlsx-Supplemental_Table3-Unnamed_111
Caption: 1B. The y axis represents a curated list of hematopoietic lineage-specific gene sets (see **Table S3**)  Table S3. Gene sets from previous studies relevant to hematopoiesis, related to Figure 1
Genes (12): BIN1, CD300E, EXO1, MAN2A2, MFSD2B, RAB1B, RETN, SIRPB2, TAGLN2, TP53I11, WFS1, ZNF23

Column: mmc4.xlsx-Supplemental_Table3-Unnamed_112
Caption: 1B. The y axis represents a curated list of hematopoietic lineage-specific gene sets (see **Table S3**)  Table S3. Gene sets from previous studies relevant to hematopoiesis, related to Figure 1
Genes (13): ADD3, ALKAL2, CBFA2T3, CD300LF, CDR2, CST3, CYBA, FCGR2A, GDF15, MDM4, NFAM1, PSMA6, ZBTB41

Column: mmc4.xlsx-Supplemental_Table3-Unnamed_113
Caption: 1B. The y axis represents a curated list of hematopoietic lineage-specific gene sets (see **Table S3**)  Table S3. Gene sets from previous studies relevant to hematopoiesis, related to Figure 1
Genes (12): BAALC, CAT, CD33, COBL, CXCR4, GAPDH, HK1, PPP4R2, S1PR1, SNX2, TCF7, ZC3H12C

Column: mmc4.xlsx-Supplemental_Table3-Unnamed_114
Caption: 1B. The y axis represents a curated list of hematopoietic lineage-specific gene sets (see **Table S3**)  Table S3. Gene sets from previous studies relevant to hematopoiesis, related to Figure 1
Genes (12): ACTG1, ACVR2A, ADNP, ARHGAP1, CD36, FAM169A, FBLN1, FBXO7, KLF2, LY9, NAA38, ZNF487

Column: mmc4.xlsx-Supplemental_Table3-Unnamed_115
Caption: 1B. The y axis represents a curated list of hematopoietic lineage-specific gene sets (see **Table S3**)  Table S3. Gene sets from previous studies relevant to hematopoiesis, related to Figure 1
Genes (11): ANXA11, CD38, CDCA4, KLHDC7B, LCP1, MEF2A, PPP2R5A, SIGLEC11, TRAPPC6B, UBR4, ZNF331

Column: mmc4.xlsx-Supplemental_Table3-Unnamed_116
Caption: 1B. The y axis represents a curated list of hematopoietic lineage-specific gene sets (see **Table S3**)  Table S3. Gene sets from previous studies relevant to hematopoiesis, related to Figure 1
Genes (11): CAMK1D, CCL4L1, CD40, CENPM, GCLC, HNMT, HTR1F, LILRB1, SLC35A2, WDFY4, YY1AP1

Column: mmc4.xlsx-Supplemental_Table3-Unnamed_117
Caption: 1B. The y axis represents a curated list of hematopoietic lineage-specific gene sets (see **Table S3**)  Table S3. Gene sets from previous studies relevant to hematopoiesis, related to Figure 1
Genes (10): CACNA2D3, CD40LG, ETS2, M6PR, SPN, SRSF3, ST6GALNAC4, TNFSF8, TWF2, ZNF45

Column: mmc4.xlsx-Supplemental_Table3-Unnamed_118
Caption: 1B. The y axis represents a curated list of hematopoietic lineage-specific gene sets (see **Table S3**)  Table S3. Gene sets from previous studies relevant to hematopoiesis, related to Figure 1
Genes (10): AK4, ANXA2, CAB39, CD44, GSE1, MMP9, PM20D2, RRM2B, RUNX2, VPREB3

Column: mmc4.xlsx-Supplemental_Table3-Unnamed_119
Caption: 1B. The y axis represents a curated list of hematopoietic lineage-specific gene sets (see **Table S3**)  Table S3. Gene sets from previous studies relevant to hematopoiesis, related to Figure 1
Genes (10): ADRB2, CD47, CSF3R, DOCK2, HMGB1, MTHFD2, MTUS1, S100A10, STOM, TET1

Column: mmc4.xlsx-Supplemental_Table3-Unnamed_120
Caption: 1B. The y axis represents a curated list of hematopoietic lineage-specific gene sets (see **Table S3**)  Table S3. Gene sets from previous studies relevant to hematopoiesis, related to Figure 1
Genes (9): ARPC3, BST2, CD48, CEP97, ITSN2, KLF6, LRRC8C, LSP1, TAL1

Column: mmc4.xlsx-Supplemental_Table3-Unnamed_121
Caption: 1B. The y axis represents a curated list of hematopoietic lineage-specific gene sets (see **Table S3**)  Table S3. Gene sets from previous studies relevant to hematopoiesis, related to Figure 1
Genes (8): ARPC4, CD109, CD200R1, CD52, NEIL1, RHEB, SLC17A9, TIGAR

Column: mmc4.xlsx-Supplemental_Table3-Unnamed_122
Caption: 1B. The y axis represents a curated list of hematopoietic lineage-specific gene sets (see **Table S3**)  Table S3. Gene sets from previous studies relevant to hematopoiesis, related to Figure 1
Genes (7): ACP2, CCR2, CD53, LIN7C, RGCC, S1PR1, SLC6A9
